Paper: PMC8199344
Source: Rummagene, which extracts columns of genes from supplementary tables. Genes are given as human symbols even where the study used another organism, and not in the table's order.

Column: cancers-13-02654.nxml--Gene
Caption: already defined as a risk factor for breast cancer in two GWAS studies (see **Table 4**)  Significant variants with low minor allele frequency were additionally identified, mainly in cancer patients. The last three columns show the number of the samples with these variants in all groups, only in cancer groups, and only in CP. Number in cancer and CP in this table means number of samples that carry this variantCLNS1ALTBANKHD1AOAHSIGMAR1
Genes (5): SIGMAR1, CLNS1A, AOAH, ANKHD1, LTB
